Paper: PMC9972163
Source: Rummagene, which extracts columns of genes from supplementary tables. Genes are given as human symbols even where the study used another organism, and not in the table's order.

Column: CAM4-12-3931-s002.docx-0-SYMBOL; CAM4-12-3931-s002.docx-0-ENSID
Caption: and 68 genes for WNT. The rest of the pathways are listed in Table **S1**  Table S1‐S2  Click here for additional data file
Genes (10): ANKRD36 KCTD18 LSMEM1 MALRD1 NBN OR2L5 PEAK1 PSMG1 REC8 SPATA13
